Gene lists read by software from the paper's tables and supplementary files (Rummagene). Names were converted to human gene symbols, whatever the organism studied; row order is not kept.

Genes (11): NFIL3 CCL20 EREG MAP3K8 GAPDH IL1R2 FCGR2A IRAK3 THBD JDP2 THBS1
Column: 5054377.f1.docx-0-Gene

Paper: PMC12419921
